Paper: PMC9827653
Gene lists read by software from the paper's tables and supplementary files (Rummagene). Names were converted to human gene symbols, whatever the organism studied; row order is not kept.

Column: 12906_2022_3822_MOESM1_ESM.xlsx-Sheet1-The_overlapped_targets_of_Ardisia_gigantifolia_Stapf_and_colorectal_cancer
Caption: pharmacology analysis was performed to explore the interactions between AGS constituents and potential targets. **1**  Additional file 1. Targetsof the compounds from Ardisia gigantifolia Stapf. against colorectal cancerbased on network searching
Genes (170): CHEK1, QPCT, TTR, RAC2, AMY1C, DDX6, TTPA, CSNK2A1, PTPN11, HSD17B11, MAPK8, HSD17B1, DHODH, PDE3B, ACE, PLA2G10, F10, KIF5B, PDE4B, F2, BMP2, SULT2A1, CCNA2, CA1, NQO1, NMNAT3, CMA1, GSTP1, NPR3, CFD, AKR1B1, ADAM17, MAPK14, LGALS7, PPP5C, ITGAL, CDA, CDK2, HCK, PDPK1, DUSP6, CFB, FKBP1A, CASP3, PYGL, PDE5A, ALB, ESRRG, ESRRA, AZGP1, GSR, IGF1R, ME2, NR1I3, PDE4D, LCK, CYP2C8, KIF11, AMY1A, HDAC8, MAPKAPK2, RXRA, RTN4R, ESR2, FABP4, CSNK1G2, AMD1, MAPK10, HSP90AA1, LGALS7B, CDK6, PIM1, AMY1B, PRKACA, MAPK1, CDK5R1, MMP13, ICAM2, PNMT, PGR, PPARD, GSK3B, PNPO, HK1, HSD11B1, TGFBR2, PPIA, LCN2, ESR1, MIF, PLAU, CA2, YARS1, WAS, BCAT2, HSPA8, CYP19A1, ANG, HADH, NCS1, AKR1C3, STS, CRAT, BACE1, FCAR, TGFBR1, CTSK, TREM1, SORD, NQO2, CTSB, NR1H2, MDM2, CTSV, DCK, AKR1C2, EPHB4, MMP8, BST1, APOA2, ADH1B, AKR1C1, CHIT1, CTSS, SRC, NOS3, CA12, APCS, SEC14L2, ANXA5, TYMP, BMP7, ST14, PIK3CG, SHBG, FAP, PAH, GC, DPP4, PPARG, MTHFD1, NR1H4, IMPA1, RORA, CBR1, KDR, FNTA, PTPN1, BCHE, C1R, CES1, NR3C2, MTAP, FGFR1, PNP, THRB, AR, BAG1, CASP7, MAOB, TYMS, TRAPPC3, MET, CTSD, MMP3, CLPP, GBA1, EGFR, DHFR, GALK1

Column: 12906_2022_3822_MOESM2_ESM.xlsx-Sheet1-Unnamed_1
Caption: A total of **2**  Additional file 2. Thetherapeutic targets related to colorectal cancer obtained by searching theGenecards database
Genes (172): GC, PDE4D, SRC, F10, HSD11B1, MDM2, CTSK, CLPP, BST1, AMD1, CA2, AKR1B1, PIK3CG, PLAU, MAPK8, NPR3, FNTA, HSD17B11, MAPK14, HSD17B1, TNNC1, PPARG, ME2, HADH, DCK, BCAT2, APOA2, NMNAT3, FAP, ESRRG, AMY1C, MTAP, PPARD, PRKACA, FKBP1A, PDPK1, KIF5B, ITGAL, AKR1C3, CFB, RAC2, MIF, THRB, ADAM17, STS, NOS3, TYMP, CTSD, SHBG, C1R, CHEK1, MAOB, NR1H4, MMP3, PDE4B, FABP4, CTSS, CMA1, CBR1, AMY1B, GSTP1, TGFBR2, CTSV, HSP90AA1, SORD, AMY1A, CDA, PTPN11, PIM1, HSPA8, NQO2, CASP7, CHIT1, RTN4R, CTSB, ADH1B, NR1H2, CA12, FGFR1, KIF11, KDR, FCAR, AKR1C1, BMP2, PPIA, ST14, GALK1, ESR2, LCN2, CFD, LCK, CDK5R1, AKR1C2, MAPKAPK2, ESRRA, MAPK1, NR1I3, GSK3B, F2, YARS1, ACE, DDX6, DUSP6, PAH, APCS, MET, MMP8, NQO1, HDAC8, MAPK10, TRAPPC3, BAG1, CDK6, SULT2A1, ALB, NR3C2, EGFR, HK1, PNP, PNMT, CSNK2A1, MTHFD1, LGALS7, RORA, ESR1, CASP3, PDE3B, PPP5C, TTR, BMP7, EPHB4, BCHE, DPP4, CYP2C8, ANXA5, CDK2, IGF1R, PNPO, ANG, TTPA, TREM1, PDE5A, RXRA, PLA2G10, AZGP1, NCS1, GBA1, TGFBR1, CRAT, CSNK1G2, WAS, DHFR, SEC14L2, ICAM2, CES1, LGALS7B, QPCT, HCK, PYGL, AMY2A, CCNA2, CA1, IMPA1, TYMS, CYP19A1, PTPN1, MMP13, PGR, BACE1, DHODH, AR, GSR

Column: 12906_2022_Article_3822.nxml--Targets
Caption: between small molecules and proteins based on MM/GBSA calculation method. As shown in Table **2**  Binding free energies and energy components predicted by MM/GBSA (kcal/mol)SRCepicatechin-3-gallateMAPK1ESR1bergeninHSP90AA111-O-syringylbergeninMAPK8
Genes (5): MAPK1, HSP90AA1, MAPK8, ESR1, SRC
